Paper: PMC12748618
Gene lists read by software from the paper's tables and supplementary files (Rummagene). Names were converted to human gene symbols, whatever the organism studied; row order is not kept.

Column: 41698_2025_1181_MOESM1_ESM.pdf-4-Gene; 41698_2025_1181_MOESM1_ESM.pdf-9-Gene
Genes (14): FGF12, PIK3CA, EP300, NOTCH1, TP53, KMT2D, PRKCI, TERT, FBXW7, RB1, PTEN, CDKN2A, SOX2, STK11
